Paper: PMC4382656
Source: Rummagene, which extracts columns of genes from supplementary tables. Genes are given as human symbols even where the study used another organism, and not in the table's order.

Column: bcj201513x13.xlsx-exome_sequencing_of_419_genes-Supplementary_Material_3_Genes_studied_by_exome_sequencing; bcj201513x13.xlsx-Feuil2-Hemato_V7b_targeted_genes
Caption: Click here for additional data file
Genes (74): PTPRT SRSF2 PAX5 TP53 KRAS FLT3 CEBPA SH2B3 PHF6 SMC1A WT1 MAML1 DOK2 RUNX1 TET2 FMC1-LUC7L2 CBLB BRCC3 U2AF1 SMC3 JAK2 LAMB4 ZRSR2 KDM6A KIT KLHL6 MFSD11 SF3B1 CALR ASXL1 EED MYD88 DAXX NPM1 GATA1 RB1 IRF1 PTPN11 NCSTN FBXW7 NF1 SETBP1 IL7R RIT1 CSF3R GATA2 NOTCH1 RAD21 LUC7L2 CBL PTEN PRPF8 BCOR MPL SUZ12 IDH2 KMT2A COPA PDGFRA STAG2 DOK1 SCRIB BCORL1 BARD1 NRAS GNB1 ETV6 GNAS BRAF NOTCH2 IDH1 EZH2 DNMT3A STAG1

Column: bcj201513x13.xlsx-exome_sequencing_of_419_genes-Unnamed_1
Caption: Click here for additional data file
Genes (363): MYCN MGA LTK RHBDF2 FANCC AMER1 CDC27 MEN1 ALKBH6 SOX17 TMEM127 CD33 SDHD TSC2 FANCD2 PSMB5 HLA-A AR IL23A AKT3 ERBB3 BMPR1A TPX2 MUC16 ICAM1 CYLD KRAS FBXW7 ZFHX3 AKT1 CD3E MAP2K1 MTOR TP53 HCK FRK STAG2 IL1B FANCL LCP1 IL2RB PIK3R1 EXT1 CTNNB1 KDM6A FGFR2 HLA-B AFF2 ALK FANCE SDHC TCP11L2 SLC44A3 BRCA2 TNFSF13B IL12A DIAPH1 WRN CEBPA ERBB4 PMS2 DICER1 GNPTAB U2AF1 MBD1 FAT1 TRIM23 CD4 SLAMF7 KEAP1 KMT2C VHL PALB2 CBFB BUB1B RBM10 ARID1B SPOP PDGFRA FYN SELP IRF6 LCK ZHX2 OTUD7A EXT2 AXIN2 ERCC2 SNX25 RUNX3 LYN GATA3 GOT1 MET FANCM IL2RA IDH1 JAK2 CTCF TGFB3 MUTYH NTN4 ZNF471 ITGAL AJUBA SLC1A3 BLK RB1 SDHB ABL2 CCDC6 EGFL7 ARID2 NCOR2 PRKAR1A STX2 ERCC3 CCN2 ASXL2 RUNX1 PDGFRB DDR2 CCR4 EZR EPHB2 EZH2 SMAD2 L3MBTL4 FGFR1 MSLN NBPF1 SMARCB1 SF3B1 NRAS SMARCA4 PTCH1 MSH2 TGFBR2 SRC ROS1 TGFB2 SUFU B2M FOXQ1 NCOR1 FGR XPA FLT1 PTEN PSMC3IP HLA-DRB5 IL6R CHD4 RASA1 CCND3 BCLAF1 CHEK2 PARP1 MAP3K4 CUL3 TNFRSF10B FANCF CD3G ING1 RAD51C TBX3 TTLL9 KDR RET CD74 ERCC5 MAX SLX4 MAP3K10 BRCA1 BARD1 SDHAF2 BLM MICAL2 TRPC1 INPPL1 MAP3K1 RXRA SGK1 SACS CD52 ACVR1B PIK3CG TCF7L2 ATM FUBP1 RPS6KC1 CDKN1B MLH1 PTPN11 ZNF620 TBC1D1 ERBB2 PTK2 SLC4A5 GPC3 FGFR3 CD38 HNF1A NTRK2 NSD1 CDKN2A PRKCH ZNF750 EPCAM GPNMB XPC SOS1 WT1 RIT1 ANGPT2 PRKCQ NOTCH2 KIT BRIP1 YES1 SMAD4 TNFRSF11A FZD7 ELF3 IPO7 STK11 MUC1 DDR1 FLCN APC PRKCE MSH6 PTPRD IDH2 PIK3CD SIRT1 MYB IGF1R BCOR CDC73 STAT5B TNFRSF10A MAP4K3 PDCD1 NOTCH1 AKT2 MORC4 KLHL8 PLK1 SMO TNFRSF12A ARID5B MAP2K4 USH2A NR1I2 ITGA4 TNFRSF8 ADNP TNFRSF9 CD22 CASP8 FNTA PHOX2B ITGAV MAPK1 NTRK1 ANK3 FLT4 ARID1A FANCB AXL CCL2 PMS1 TXNDC8 EPHA2 EGFR SBDS RAF1 FANCG MYH9 PRKCB VEGFA PRKCG NBN NF2 JAK3 CD248 ESR1 GNAS AIP CAP2 ABL1 JAK1 DDB2 BAP1 NOTCH4 NOTCH3 ATRX GATA2 SIRT4 DLL4 TBL1XR1 CDH1 CDK4 BRAF NFE2L2 ERCC4 HRAS MS4A1 TEK NCAM1 FOXA1 APOB PPP2R1A PPP2R5C MST1R HGF NGF EIF2S2 MAP3K13 RSBN1L FES FGFR4 ZRANB3 CD40 PIGF POLE RAC1 CD70 AFDN MBTPS1 PIK3CA PPM1D RHOA EP300 RECQL4 PCBP1 FLT3 CCND1 TSC1 FH NTRK3 NF1 IL12B CUX1 CEP57 CDKN2B RAD51D KMT2A CREBBP DIS3L2 FANCI FANCA DNER VEGFB ARHGAP35 CTLA4 PIK3CB CSF1R TAP1 PRF1 CDKN1C

Column: bcj201513x13.xlsx-exome_sequencing_of_419_genes-Unnamed_2
Caption: Click here for additional data file
Genes (406): SMAD4 DDB2 MGA CD248 SLAMF7 INPPL1 RAF1 PHOX2B SMARCB1 MST1R GOT1 BLM CCND3 CDC73 TCF7L2 CDC27 RPS6KC1 IRF6 ATM BAP1 PSMB5 EZH2 JAK3 RAD21 TSC1 TPX2 PTPN11 CEP57 MYH9 SIRT1 MBTPS1 IPO7 SMC3 ZNF620 NPM1 B2M ANK3 CUX1 PRKCG ERBB3 CDKN2B EXT2 JAK2 KMT2A TRPC1 ETV6 IL6R IL12A FYN MEN1 LAMB4 AKT1 SCRIB SLC4A5 PMS2 KRAS SBDS EGFR FANCI NTRK1 MYB ROS1 FGFR3 CD38 ERCC5 ABL1 SRSF2 SNX25 SELP STK11 MBD1 BCOR AR YES1 RSBN1L ESR1 CCL2 SGK1 BCLAF1 EIF2S2 CD3G SDHB SDHAF2 DDR1 HNF1A MAP3K1 CAP2 PTEN AFDN ERCC4 SMC1A MAP2K1 PCBP1 CCDC6 EP300 FRK LCK BRCA2 VEGFA ABL2 MAP3K10 BRCA1 FES TMEM127 ZNF750 PAX5 IL7R FH PARP1 APOB U2AF1 CALR LYN DDR2 HGF STAG2 FZD7 TNFRSF8 FUBP1 CDKN1C RAD51C FLT3 PLK1 CDK4 MSH6 MAP2K4 PDGFRB TGFB2 MYD88 MFSD11 DNER ARID2 ZNF471 PPM1D CYLD FMC1-LUC7L2 TGFB3 TSC2 DOK1 IL1B BLK ACVR1B SUZ12 TBC1D1 KMT2C PALB2 PTPRD ERBB4 PRKAR1A RAC1 NF2 ARHGAP35 BRCC3 MPL DLL4 PIK3R1 ITGAV CTCF RB1 DAXX TNFRSF10A SOS1 FANCC GNAS ICAM1 BRAF SLX4 MS4A1 IL12B FANCD2 CBFB FLT4 CHD4 IRF1 SLC1A3 NOTCH2 KEAP1 FOXA1 EPHB2 MTOR BMPR1A TCP11L2 MUTYH CCND1 GATA3 CD74 COPA TTLL9 SRC ALK IL2RB AKT2 CCN2 TXNDC8 CTLA4 TET2 IGF1R TBL1XR1 NCAM1 SUFU SH2B3 VEGFB KLHL6 PDCD1 HLA-DRB5 MAP3K13 ZHX2 RUNX1 MSLN TNFRSF10B PRKCH FANCF CTNNB1 RHOA EZR FANCE PTK2 DNMT3A FGFR1 RAD51D ADNP LCP1 GPNMB XPC GNB1 PDGFRA NOTCH3 PRKCQ CD3E AIP HCK NBN USH2A CSF3R CD4 APC MSH2 NTRK2 IL23A SACS AMER1 ANGPT2 LUC7L2 PRKCE CEBPA SLC44A3 CDH1 FBXW7 NBPF1 CDKN2A TP53 MAP4K3 CD52 MICAL2 MLH1 ZRSR2 PTCH1 NCSTN IL2RA TEK SDHD PSMC3IP MET CREBBP PIK3CA POLE ZRANB3 NTN4 CCR4 PTPRT EGFL7 FLCN SETBP1 SMAD2 CD22 DIS3L2 STX2 ALKBH6 SDHC MORC4 AXL FNTA CD40 NGF GATA2 RET SMARCA4 DOK2 MAP3K4 SIRT4 HLA-A CBL LTK AFF2 DICER1 CHEK2 TNFRSF12A NTRK3 RIT1 KDR L3MBTL4 BUB1B FGFR4 TNFSF13B MUC16 FOXQ1 ITGA4 DIAPH1 NOTCH1 ING1 EPCAM PPP2R5C NR1I2 NF1 ZFHX3 RECQL4 IDH1 TNFRSF9 PPP2R1A ARID1A HLA-B MAX ERCC3 FLT1 ERCC2 FAT1 HRAS IDH2 NOTCH4 TGFBR2 ARID5B BCORL1 MYCN ASXL2 PHF6 AJUBA BRIP1 TAP1 NSD1 EED TBX3 ARID1B RXRA SMO ERBB2 GNPTAB NCOR1 AXIN2 STAT5B FGR FANCB VHL ATRX SPOP FANCA NCOR2 RUNX3 SF3B1 ASXL1 FGFR2 NFE2L2 JAK1 PIK3CD WRN PRPF8 STAG1 TNFRSF11A ELF3 MUC1 FANCL BARD1 KLHL8 FANCM KDM6A PIK3CG EXT1 RASA1 OTUD7A XPA CUL3 SOX17 CSF1R EPHA2 AKT3 MAPK1 CD70 ITGAL PIK3CB CD33 RHBDF2 KIT CASP8 PRKCB NRAS GPC3 PIGF MAML1 WT1 CBLB FANCG TRIM23 PRF1 PMS1 RBM10 GATA1 CDKN1B
